Source: Rummagene, which extracts columns of genes from supplementary tables. Genes are given as human symbols even where the study used another organism, and not in the table's order.

Genes (9): ACAA1 PSMC3 GLYCTK ACADS RARRES2 CACNA1H SHC2 STK11 SLC38A3
Column: 12967_2024_5029_MOESM1_ESM.docx-3-Gene_Symbol

Paper: PMC10902991
